Gene lists read by software from the paper's tables and supplementary files (Rummagene). Names were converted to human gene symbols, whatever the organism studied; row order is not kept.

Genes (1034): ABCF3, ABHD2, ABTB1, ACAD10, ACAD9, ACADS, ACAP1, ACAT1, ACER3, ACO2, ACTR6, ADAM11, ADAM32, ADAMTS19, ADAMTSL2, ADAMTSL3, ADAP2, ADCK5, ADD1, ADK, ADRA1B, ADRA2A, AEBP1, AFF1, AFF2, AIF1L, AIG1, AIRE, AK8, AKAP1, AKAP9, AKR1A1, ALAS1, ALOX12, ALPL, AMDHD2, AMN, AMOTL1, AMZ1, ANGPTL4, ANKHD1, ANKRD13D, ANKS1A, ANKZF1, AP4E1, APOC1, APOC2, APOE, APOL6, AQP11, ARHGAP33, ARHGDIG, ARID1A, ARID5A, ARIH1, ARMC2, ARMC5, ARNT2, ARPP21, ARRB2, ARRDC2, ARTN, ARV1, ASCL1, ASIC1, ASL, ASPHD1, ATF3, ATG16L2, ATOH8, ATP1A1, ATP1B2, ATP2A1, ATP2C1, ATP6AP1, ATP6V0B, ATP6V0C, ATP6V1A, ATP6V1C2, ATP8B1, ATP9B, B3GNT7, B4GALNT3, B4GALNT4, B4GALT2, BABAM1, BAIAP3, BARHL1, BASP1, BCAS4, BCL3, BCORL1, BEST2, BICD1, BLK, BLM, BMP2, BMP8A, BMPR1A, BOC, BSPRY, BTBD16, BYSL, C1orf146, C1orf94, C8orf34, C8orf58, CAB39, CACNA1D, CACNG4, CALB2, CALM1, CALM3, CALU, CAMKMT, CANX, CAPN10, CAPNS1, CARMIL1, CASC3, CAST, CCAR1, CCDC197, CCDC27, CCDC66, CCDC7, CCDC9, CCM2, CCM2L, CCND1, CCNG2, CCNK, CCNY, CD151, CDH15, CDK10, CDK13, CDKN1A, CEACAM5, CELA2B, CEMIP, CENATAC, CES2, CFD, CFL1, CHAF1A, CHD3, CHD9, CHMP6, CHMP7, CHODL, CHRNA5, CHST13, CHST3, CHST7, CHTF18, CILP2, CLDN9, CLEC11A, CMTM1, CMTM3, CMTM7, CNDP2, CNKSR2, CNN1, CNNM2, CNOT3, CNP, CNPY3, COL15A1, COLGALT1, CORO2B, CORO7, COX4I1, CPZ, CRB2, CRHR1, CRIM1, CRIP1, CRIP2, CROCC, CSDC2, CSNK1G2, CTDP1, CTDSP1, CTSA, CTTN, CYFIP2, CYP20A1, CYP2E1, CYP2S1, CYP2W1, CYP46A1, CYTH4, DBH, DBNL, DCTN6, DCUN1D4, DDX19A, DDX55, DECR2, DEPTOR, DGKA, DGKD, DHODH, DHRS2, DHTKD1, DHX35, DHX8, DIPK1B, DISP2, DIXDC1, DLL3, DLL4, DMRTB1, DNAJB2, DNAJC4, DNAJC5G, DNALI1, DNM1, DNM1L, DOCK11, DPH1, DPY19L3, DPYSL4, DRAP1, DRC2, DRD4, DRG2, DSTN, DTNA, DTX1, DUS2, DYNC2I1, DYNLL1, DYRK3, DYSF, E2F3, E2F4, EDARADD, EDC4, EEF1G, EFHD2, EHD3, EIF2AK4, EIF3B, EIF4A1, EIF4EBP1, ELMO3, EMC4, EMC8, EMILIN2, EML4, EMX1, ENTPD1, ENTPD6, EP400, EPHB1, EPHB3, EPHB6, ERBB3, ERGIC1, ESR1, EVA1C, EVL, EVX1, EXOC6, EYA2, FAAH, FABP6, FAM131A, FAM135A, FAM194C, FAM222A, FAM32A, FAM43A, FAM89B, FANCI, FANK1, FARP2, FARS2, FBLIM1, FBXO28, FBXO36, FBXO6, FBXW8, FCHO1, FGF11, FHOD3, FKBP1B, FKBP6, FKRP, FLNB, FLNC, FNDC1, FNDC11, FOXF2, FOXP4, FRMD8, FRMPD4, FSCN2, FSTL3, FUT8, G3BP1, GAA, GABRB1, GABRD, GABRG3, GAL3ST2, GALNT16, GALNT17, GALR1, GAPDH, GAPDHS, GATA4, GCSAML, GDF7, GDI1, GEMIN7, GIPC3, GLI1, GLI4, GLT1D1, GNL3L, GPAT4, GPD1L, GPR107, GPR158, GPR160, GPRC5A, GPRC5C, GPS1, GPX3, GREB1, GREB1L, GRIA2, GRIA4, GRIN3B, GRK2, GRK5, GRN, GSDMD, GSTP1, GUCY1B1, GUCY2D, GUK1, GYPC, GZMM, HABP4, HAGHL, HAT1, HDAC11, HEBP2, HECW1, HERC3, HERPUD1, HES3, HGFAC, HGS, HHAT, HHIPL1, HIP1R, HIPK3, HMCES, HMG20B, HMGA1, HMOX2, HNF1A, HNRNPM, HPCA, HS3ST3B1, HSD17B2, HSPB6, HTRA1, ICAM1, IDH3A, IFNAR2, IFNGR2, IFRD1, IFT38, IFT81, IGFBP4, IKBKB, IL17RA, IL21R, INF2, ING1, INPP4A, INPP5A, INPPL1, INTS15, IPO11, IQGAP2, IRAK2, IRX1, IRX5, ISLR2, ITCH, ITGA3, ITGA6, ITGAM, ITGAX, ITGB4, ITM2C, JADE3, JUNB, KAT7, KCNH8, KCNJ5, KCNK13, KCNMB4, KCNQ5, KCNS3, KCTD11, KCTD13, KCTD15, KCTD16, KDM2A, KDM3A, KDM3B, KHK, KIAA1328, KIF2C, KIF3B, KIF5C, KIRREL2, KLB, KLC2, KLC3, KLF17, KLHDC7B, KLHL17, KLHL26, KLHL32, KMT2A, KMT5A, KREMEN2, KRT7, KRTAP10-11, KSR1, L3MBTL2, LAP3, LAPTM4B, LARGE2, LARP4, LCK, LCN12, LDLRAD2, LEPR, LHX4, LIG3, LIMD1, LIMK2, LLGL2, LMNA, LMTK2, LONP2, LONRF3, LOXL1, LPIN1, LRFN3, LRRC23, LRRC49, LRRC56, LRRC7, LRRC74A, LSR, LTB4R, LTBP4, LUC7L3, LY6E, LZTS2, MACROH2A2, MAF1, MAFF, MAN1A2, MAN1B1, MAP1B, MAP1S, MAP2K3, MAP2K5, MAP3K8, MAP4K4, MAP7D1, MAPK15, MAPKAPK3, MAPRE3, MAST2, MBNL1, MBTPS2, MCF2L, MCM5, MCTP2, MDFI, MEF2A, MEIS1, MFSD2A, MGAT3, MGMT, MGST3, MIIP, MIMS2, MINPP1, MMP14, MMP25, MON1B, MORC3, MPHOSPH8, MPRIP, MRAS, MRC2, MRGBP, MRTO4, MT3, MTA3, MTG2, MTHFD1, MTHFD1L, MTHFD2, MTHFR, MTO1, MTRES1, MTX2, MX1, MXD1, MYC, MYCN, MYL6, MYL6B, MYOM2, MYRIP, NADSYN1, NAGK, NAT10, NBEA, NCAN, NCAPH, NCK2, NCOA7, NDEL1, NDFIP2, NDRG4, NDUFV3, NEFH, NEIL2, NEK8, NELL1, NEURL1, NF1, NF2, NFIA, NFKB2, NGFR, NHERF1, NISCH, NKAIN3, NKTR, NKX2-1, NLGN2, NLGN3, NOCT, NONO, NOS3, NOSTRIN, NOXA1, NPAS3, NPEPL1, NPR3, NR1H2, NR2F2, NR4A1, NR4A3, NRF1, NRGN, NRP2, NTN3, NUCB1, NUDC, NUP107, NUP214, NUP35, NXPH1, NXPH4, OGFR, ONECUT2, OTUB1, OTUB2, PAFAH1B1, PAK2, PALS1, PANX2, PAOX, PAX1, PBX3, PCBD2, PCBP3, PCCB, PCDH7, PCDHGA10, PCDHGA11, PCDHGA12, PCDHGA4, PCDHGA5, PCDHGA6, PCDHGA7, PCDHGA8, PCDHGA9, PCDHGB2, PCDHGB3, PCDHGB4, PCDHGB5, PCDHGB6, PCDHGB7, PCDHGC3, PCDHGC4, PCDHGC5, PCNP, PCNT, PCOLCE, PDCD11, PDE3B, PDE4B, PDE8A, PDE8B, PDIA5, PDLIM4, PDPN, PDS5B, PEX14, PEX3, PEX5, PFDN4, PFDN5, PGAM5, PGD, PGM1, PHETA2, PHF20, PHTF2, PI4K2A, PIEZO1, PIGB, PIK3CA, PIK3CD, PILRA, PINK1, PIP4K2C, PIP5K1B, PIPOX, PIWIL2, PKN3, PLA2G4B, PLA2G5, PLB1, PLCB1, PLCB4, PLCG2, PLD4, PLEKHA5, PLEKHG1, PLEKHG2, PLEKHG3, PLEKHG4, PLEKHG6, PMM2, PMS1, PNPLA2, POGLUT1, POLR2A, POLR2B, POMT1, POR, POU2F3, POU6F2, PPARG, PPIF, PPM1E, PPP1R15A, PPP1R1B, PPP1R26, PPP1R36, PPP2R1A, PPP2R5A, PPP6R3, PRDM12, PRDM2, PRDM8, PRICKLE4, PRKCD, PRKCG, PRKCH, PRMT8, PRORP, PROSER2, PRPF31, PRPF6, PRPH, PRR11, PRR23E, PRR7, PRRG2, PRRT2, PSAT1, PSKH1, PSMD1, PSMD11, PSMD7, PSMF1, PTBP2, PTK7, PTMA, PTPA, PTPN11, PTPRA, PTPRU, PWP2, PXK, PYGB, QTRT2, R3HDM1, RAB2A, RAB37, RAB8B, RABGEF1, RAC1, RAD23A, RAMP1, RAP1B, RAP1GAP2, RAPGEFL1, RASL10B, RASSF3, RBCK1, RBM3, RBPJ, REEP2, RELT, RESF1, RET, RGMB, RGN, RGS14, RGS6, RGS9, RHBDL3, RHOBTB2, RHOQ, RIMKLB, RIMS1, RINT1, RIPOR1, RLF, RLN3, RNASEH2A, RNF11, RNF123, RNF207, RNF213, RNF40, RNF8, RPL13, RPL13A, RPS11, RPS3, RPS6KA1, RPS6KA4, RPS6KB2, RPS6KC1, RPTOR, RREB1, RTN2, RUNX2, RUVBL2, RYR2, SACK1F, SACM1L, SAMD4B, SAMM50, SARM1, SCAMP5, SCD, SCHIP1, SCN1B, SCOC, SCPEP1, SCYL1, SDC2, SDHC, SEC22A, SEC23B, SEC23IP, SEC24C, SEC61A1, SELENOO, SELENOW, SEMA3B, SEMA3F, SEMA4B, SFI1, SGCA, SGSM2, SGSM3, SH3BGR, SH3GLB1, SHKBP1, SIM2, SIX3, SIX6, SLC12A5, SLC12A9, SLC16A5, SLC1A4, SLC22A11, SLC25A10, SLC25A25, SLC27A4, SLC2A4RG, SLC34A3, SLC35F6, SLC37A1, SLC37A2, SLC4A4, SLC4A8, SLC5A1, SLC5A10, SLC5A5, SLC66A1, SLC6A19, SLC6A6, SLC9A8, SLCO2B1, SLITRK2, SLITRK5, SLX9, SMAP2, SMARCB1, SMG7, SMO, SMOX, SMYD5, SNRPD3, SNTG1, SNX10, SNX11, SNX25, SNX29, SOCS7, SORCS3, SOX11, SOX12, SP2, SPATS2, SPEG, SPEN, SQOR, SQSTM1, SRC, SRRM2, SS18L1, STAG2, STARD3, STARD8, STAT5A, STEAP3, STK25, STK32B, SUDS3, SULF1, SUN1, SUPT6H, SWAP70, SYDE1, SYN3, SYNPO, SYT8, TACC3, TAF15, TAF1B, TAMALIN, TANC1, TARS2, TBC1D13, TBC1D14, TBC1D17, TBL3, TBXAS1, TCF7, TCIRG1, TDP1, TDRD10, TEAD1, TEAD4, TECPR2, TECR, TF, TFAP2B, TFAP2C, TFCP2, TFDP1, TGFB1I1, THRA, THRAP3, TIAM2, TIMP3, TINAGL1, TJP2, TJP3, TLCD3A, TLX2, TM4SF5, TM7SF2, TM9SF2, TMEFF1, TMEM117, TMEM138, TMEM14B, TMEM164, TMEM205, TMEM259, TMEM51, TMEM63B, TMEM97, TMOD1, TMTC2, TNFRSF11A, TNFSF12, TNNT3, TNS2, TOR3A, TP53I13, TP53INP2, TPM4, TRABD, TRAF7, TRAFD1, TRIB1, TRIM41, TRIM8, TRIP6, TRMT61A, TSC2, TSLIG3C, TSPAN10, TSPAN15, TSPAN33, TSPAN9, TSPYL2, TTC1, TTC4, TTLL5, TTYH1, TUB, TUBB6, TXLNG, TXNDC11, TYW1, UBA52, UBAC2, UBE2C, UBE2D2, UBE2F, UBE2K, UBE2V2, UBE3C, UNC45A, UNC45B, UNC5B, UNK, USE1, USF2, USP11, USP15, USP29, UST, UVSSA, VAMP3, VASN, VKORC1L1, VMA12, VPS13A, VSIR, VSX2, VWA2, WASF3, WDFY2, WDR20, WDR5, WDR6, WFS1, WNK1, WNT2B, WWC1, WWC3, XKR7, XRCC3, XYLT2, YEATS2, ZAP70, ZBTB16, ZC3H18, ZDHHC17, ZDHHC18, ZDHHC8, ZIC2, ZMYND8, ZNF114, ZNF213, ZNF233, ZNF276, ZNF346, ZNF358, ZNF365, ZNF37A, ZNF407, ZNF493, ZNF507, ZNF526, ZNF544, ZNF559, ZNF574, ZNF628, ZNF638, ZNF662, ZNF672, ZNF678, ZNF718, ZNF839, ZNF84, ZNF85, ZNF875, ZNRF1, ZSCAN25, ZSWIM3, ZYG11B
Column: 1471-2164-9-349-S3.xls-Supplementary_Table_2-Gene
Caption: E2 than are activated, which supports the previous report about estrogen-mediated early-down regulated genes [4**3**]  Additional File 3List of genes with 2 promoters, both active and not affected by E2 treatment. Column 1 shows the Gene symbol, columns 2 and 3 give the genomic location of the alternative promoters – promoter 1 and promoter 2 (hg18 build); columns 4,5,6 and 7 show the activity of the two promoters (1 – active and 0 – inactive) in E2- and E2+ conditions  Click here for file

Genes (2375): A2ML1, AAMDC, ABCA13, ABCB1, ABCB8, ABCC10, ABCC11, ABCC2, ABCC3, ABCD1, ABCG4, ABHD16B, ABHD17B, ABHD6, ABI3, ABLIM3, ACBD4, ACCS, ACE, ACOT11, ACOT6, ACOT8, ACOX1, ACOX3, ACP4, ACRBP, ACSBG2, ACSL5, ACSS2, ACTL8, ACTN2, ACTR3, ACTR5, ACVR2B, ACVRL1, ADAM23, ADAMTS14, ADAMTS16, ADARB1, ADCK2, ADCY1, ADCY2, ADCY7, ADCYAP1R1, ADGRG7, ADGRL2, ADGRL3, ADGRV1, ADHFE1, ADIRF, ADM, ADORA2B, ADPRS, ADRB1, ADRM1, ADSS1, AEBP2, AEN, AFG1L, AFMID, AGFG2, AGK, AGO1, AGO4, AGPAT3, AHSG, AIDA, AIP, AK5, AKAP13, AKIRIN1, AKR7A2, AKT1S1, ALCAM, ALDH1A3, ALDH5A1, ALDH6A1, ALG3, ALKBH3, ALKBH7, ALPG, ALPK3, AMPD2, AMPD3, ANAPC16, ANAPC4, ANK2, ANKDD1A, ANKFN1, ANKK1, ANKLE1, ANKMY2, ANKRD13A, ANKRD16, ANO6, ANTKMT, ANTXR1, ANXA3, ANXA4, AP1S1, AP2B1, AP2M1, APBA3, APBB3, APC, APCDD1, APEH, APEX2, API5, APLP1, APOBEC3B, APOBEC3C, APOBEC3H, AQP1, AQP6, AR, ARF1, ARF6, ARFGAP1, ARHGAP10, ARHGAP15, ARHGAP35, ARHGEF12, ARHGEF15, ARHGEF16, ARHGEF25, ARHGEF39, ARID2, ARID4B, ARID5B, ARIH2, ARK2C, ARK2N, ARL10, ARL2, ARL3, ARL4D, ARL8B, ARMC3, ARMC8, ARMC9, ARPC1B, ARPC2, ARPC5L, ARRDC1, ASB1, ASB6, ASCC1, ASH2L, ASIC4, ASIP, ASPHD2, ASXL1, ATF1, ATF4, ATF7IP, ATG7, ATG9A, ATMIN, ATP11B, ATP1A2, ATP2A2, ATP2B3, ATP5F1D, ATP5IF1, ATP5MC1, ATP5ME, ATP5MF, ATP5MK, ATP6V0A2, ATP6V0E1, ATP6V0E2, ATP6V1B1, ATP6V1C1, ATP6V1F, ATPAF2, ATRN, ATXN7L2, AUP1, AVEN, AVPR1B, AXL, AZU1, B3GNT5, B3GNT6, BABAM2, BACC1, BACE2, BAD, BAG3, BAHD1, BAMBI, BANF1, BAP1, BBLN, BBS1, BBS9, BCAP31, BCKDHB, BCL2L13, BCL2L2, BDKRB2, BEST1, BFSP2, BGN, BHLHE40, BICRAL, BIK, BIRC2, BIRC5, BKGD, BLVRA, BLVRB, BMAL1, BMP2K, BMP3, BMP6, BMPER, BMS1, BORCS5, BORCS6, BPI, BPIFA2, BPIFB2, BPIFB4, BRD9, BRI3, BRI3BP, BRK1, BROX, BRPF1, BRPF3, BSCL2, BSN, BSND, BTF3, BTG2, BTNL9, BTRC, BZW1, BZW2, C19orf33, C1QB, C1QTNF1, C1QTNF7, C1S, C1orf115, C1orf50, C20orf144, C2CD2L, C3orf52, C8orf48, C9orf50, C9orf78, CA13, CA2, CA4, CA5B, CA7, CABLES2, CABP4, CABP7, CACFD1, CACHD1, CACNA1E, CACNB3, CACNG1, CACNG7, CAP1, CAPN1, CAPN5, CAPZB, CARD19, CARF, CARM1, CARMIL3, CASKIN2, CASP2, CASP7, CASS4, CATSPERE, CAV3, CBFB, CBLC, CBX2, CBY2, CCAR2, CCDC106, CCDC120, CCDC136, CCDC174, CCDC191, CCDC28B, CCDC33, CCDC47, CCDC60, CCDC63, CCDC88B, CCNB3, CCND2, CCNDBP1, CCNE1, CCP110, CCT6A, CD19, CD200, CD276, CD300A, CD36, CD44, CD5, CD55, CD68, CD79A, CD82, CD83, CD8A, CDADC1, CDC123, CDC14A, CDC25B, CDC26, CDC34, CDC40, CDC42, CDC42EP1, CDC42EP2, CDC5L, CDC6, CDCA2, CDH3, CDH5, CDH6, CDHR1, CDIN1, CDIPT, CDK12, CDK14, CDK16, CDK2, CDK5, CDK5R1, CDK5R2, CDK5RAP3, CDK8, CDK9, CDKAL1, CDKL5, CDKN1B, CDKN2C, CDR2L, CDS2, CDT1, CDV3, CDX1, CENPI, CEP104, CEP192, CEP250, CEP68, CEP72, CEP85, CEP95, CEP97, CERCAM, CERS6, CERT1, CETP, CFAP61, CHAF1B, CHCHD10, CHCHD6, CHGA, CHMP1B, CHMP4B, CHPF, CHRD, CHRM5, CHRNA4, CHRNA7, CHRNB1, CHRNB3, CHRND, CHRNE, CHST14, CIAO2B, CIAPIN1, CIB1, CIDEB, CIDEC, CIMAP1A, CINP, CIRBP, CKLF, CLBA1, CLCN3, CLCN4, CLCN6, CLCNKA, CLDN11, CLDN18, CLDN7, CLEC3B, CLIP4, CLK3, CLPP, CLPTM1, CLSTN3, CMTM2, CMTM8, CMYA5, CNNM1, CNNM3, CNNM4, CNOT8, CNOT9, CNPPD1, COASY, COCH, COG1, COG2, COL1A2, COL25A1, COL4A1, COL4A3, COLEC11, COMMD1, COMMD10, COMT, COPG1, COPZ1, COQ10B, COQ8A, COQ9, CORO1A, COX10, COX4I2, CPA2, CPE, CPNE3, CPQ, CPSF3, CPSF6, CPT2, CR1, CRAT, CRB3, CRCP, CREBL2, CREM, CRLF1, CRTAP, CRTC3, CRY2, CRYZL1, CSE1L, CSF1, CSGALNACT2, CSNK1D, CT45A1, CTCF, CTDSPL, CTF1, CTHRC1, CTNNB1, CTNNBL1, CTNS, CTPS1, CTTNBP2NL, CUL1, CUL4A, CX3CL1, CXADR, CYB561A3, CYB561D1, CYB5B, CYB5D1, CYBRD1, CYC1, CYLD, CYP26A1, CYP26C1, CYP2C18, CYP2F1, CYP3A7, CYP4V2, CYP4X1, CYSTM1, CYTH2, DAAM1, DAAM2, DALRD3, DAZAP1, DBNDD2, DBP, DCAF11, DCAF4, DCBLD1, DCPS, DCUN1D2, DDA1, DDB2, DDOST, DDR2, DDX18, DDX19A, DDX19B, DDX20, DDX21, DDX24, DDX25, DDX27, DDX28, DDX3X, DDX42, DDX47, DDX49, DDX5, DEF6, DELE1, DENND4C, DENR, DERA, DES, DEXI, DFFB, DGAT2, DGKH, DHDDS, DHRS4, DHX32, DIAPH2, DIO1, DIO3, DIP2A, DLAT, DLK1, DLX1, DLX4, DLX6, DNAH1, DNAH10, DNAH2, DNAH8, DNAH9, DNAI1, DNAJA3, DNAJA4, DNAJB13, DNAJC16, DNAJC25, DNAJC3, DNAJC5, DNAJC6, DNAL1, DNASE1, DNASE1L2, DOC2A, DOK4, DOK5, DOLPP1, DOP1B, DPH2, DPP3, DPP9, DPY19L4, DRC3, DRC7, DRG1, DSE, DSG2, DTX3, DUOX1, DUSP15, DUSP22, DUSP8, DYNLL2, DYNLRB1, DYRK1A, DYRK2, E4F1, EAF1, EBP, ECE2, ECHDC3, EDA, EDEM1, EDN1, EDNRA, EEF1D, EEFSEC, EEIG2, EFCAB11, EFNB1, EFNB3, EGFL7, EIF1, EIF2B2, EIF2B5, EIF3F, EIF3L, EIF4B, EIF5A, EIPR1, ELMOD1, ELP3, EMC1, EMD, EMID1, EMILIN1, EML1, EML3, EMX2, ENKD1, ENO2, EPC2, EPDR1, EPHA1, EPHX2, EPN3, EPO, ERBB2, ERCC4, ERCC5, ERG28, ERGIC3, ERH, ERLIN2, ESF1, ESPL1, ESRP1, ESRRA, ESYT1, ESYT3, ETS2, ETV2, ETV6, EVC2, EWSR1, EXD1, EXOC1, EXOC3, EXTL2, EXTL3, EYA4, F2RL1, FADS1, FAM111B, FAM114A2, FAM174C, FAM181A, FAM193A, FAM199X, FAM20B, FAM219A, FAM234B, FAM241B, FAM3B, FAM50A, FAM53C, FAM81A, FAN1, FANCD2, FANCE, FAR2, FAS, FBXL15, FBXL6, FBXL8, FBXO24, FBXO39, FCAR, FCGRT, FDX1, FEM1B, FES, FGF17, FHIP2A, FHIP2B, FHL1, FHOD1, FICD, FJX1, FKBP10, FKBP11, FKBP14, FKBP2, FKBP4, FKBP9, FLI1, FLII, FLRT1, FLRT2, FLT3LG, FLVCR2, FMC1, FMN2, FN3K, FNDC8, FNTA, FNTB, FOS, FOSL2, FOXB1, FOXD3, FOXE1, FOXF1, FOXJ2, FOXL2, FOXM1, FOXO4, FOXR1, FRAT1, FRMD6, FRMPD1, FRS3, FSAF1, FSCN1, FSD1L, FTL, FTSJ3, FURIN, FUT1, FUT2, FUT9, FXN, FXR1, FXYD5, FZD1, FZD2, FZD3, FZD7, G6PC3, G6PD, GABARAPL1, GABARAPL2, GABRG2, GADD45B, GAK, GAL, GALK2, GALNT15, GALNT2, GALNT7, GALNTL5, GALR2, GALR3, GANC, GAP43, GARNL3, GARRE1, GAS2, GAS6, GATA1, GATA6, GATAD2A, GATD3, GBA2, GBF1, GCHFR, GDAP1L1, GDE1, GDF1, GDF11, GDF15, GDF5, GDPD2, GFER, GFM1, GGPS1, GHRHR, GID4, GIGYF2, GIMAP8, GIPC2, GIPR, GIT1, GJA4, GJB1, GJB3, GJC2, GJD4, GLCE, GLDN, GLIS2, GLOD4, GLP1R, GLP2R, GLRX5, GLS, GLUD1, GLYCTK, GM2A, GNAI1, GNAO1, GNAT1, GNB2, GNB3, GNG10, GNG12, GNG3, GNLY, GNPAT, GNRH2, GOLGA2, GOLGA7, GOLGA7B, GOLT1B, GON7, GP1BB, GPAA1, GPC5, GPC6, GPD2, GPHN, GPNMB, GPR137, GPR137B, GPR173, GPR26, GPR35, GPR39, GPR50, GPR6, GPR62, GPRASP2, GPT, GPX7, GRAMD1A, GRAMD1C, GRAP2, GRB7, GRHL1, GRHL3, GRIA1, GRIA3, GRK3, GRK4, GRK7, GRM1, GRM3, GRM7, GSTM4, GSX1, GTF2I, GTF3C5, GTPBP1, GTPBP3, GUCD1, GYG2, GYS1, GZF1, H1-4, H2BC5, H6PD, HACD3, HADHB, HARS2, HAS3, HBM, HBP1, HCFC1, HDAC6, HDAC7, HDLBP, HECTD2, HERC5, HERC6, HEXIM2, HHEX, HHIP, HIC2, HIGD2A, HIPK1, HIRA, HIRIP3, HIVEP1, HK1, HK2, HMBS, HMCN1, HMG20A, HMGB3, HMGN2, HMGN4, HNRNPAB, HOOK3, HOXC10, HOXC11, HOXC12, HOXC13, HOXC5, HOXC6, HOXD13, HOXD4, HOXD8, HOXD9, HPN, HRH2, HS6ST3, HSBP1, HSD11B2, HSD17B1, HSD17B12, HSDL2, HSPA12B, HSPA4L, HSPB1, HSPB8, HSPBAP1, HTATSF1, HTR6, HTRA2, HTT, HYPK, IBA57, ICAM4, ICAM5, ICMT, ID1, ID2, IDH3G, IDI1, IDNK, IER2, IFI27L1, IFT25, IFT54, IFT88, IGF2, IGFBP1, IGFBP2, IGFBP6, IHO1, IKBKG, IKZF1, IKZF4, IL10RA, IL10RB, IL12RB2, IL13RA1, IL17D, IL17RB, IL17RC, IL18BP, IL1RAPL2, IL23R, IL32, IL4I1, ILK, IMP4, IMPA2, INA, INCENP, INF2, INHBB, INKA1, INKA2, INO80B, INPP5F, INSIG1, INSM1, INTS12, IPO13, IQCC, IQGAP1, IRAK3, IRAK4, IRF3, IRF5, IRF8, IRGC, IRX6, ISCA2, ISG15, ISL2, ITFG1, ITFG2, ITGA1, ITGAD, ITGAL, ITGAV, ITGB1BP2, ITGB3, ITPKA, ITPKC, ITPR1, IVD, IZUMO4, JADE1, JADE2, JAK2, JAKMIP3, KANSL1, KARS1, KAT2B, KAT5, KAT6B, KATNAL2, KATNB1, KAZALD1, KBTBD11, KBTBD2, KBTBD4, KCMF1, KCNA1, KCNA6, KCNC1, KCNC4, KCNE4, KCNF1, KCNH3, KCNJ14, KCNJ2, KCNJ3, KCNK1, KCNK4, KCNK6, KCNMB1, KCNN2, KCTD5, KCTD7, KCTD9, KHDRBS1, KIAA0513, KIAA0586, KIAA1143, KIF15, KIF19, KIF1C, KIF25, KIFC2, KISS1R, KIT, KIZ, KL, KLF11, KLF13, KLF2, KLHDC3, KLHL10, KLHL23, KLHL28, KLHL36, KLHL5, KLHL7, KLRD1, KMT5C, KPNA6, KRT18, KRTAP10-7, KRTCAP3, KTN1, L3MBTL3, LAG3, LAMTOR2, LARP1, LARS2, LASP1, LAT, LBH, LBP, LCLAT1, LDHA, LDHAL6A, LDLRAP1, LENG8, LEP, LEPROT, LETM2, LGALS8, LGALSL, LGR5, LHFPL3, LHX1, LHX9, LIG1, LILRA2, LIME1, LIN28B, LIN52, LIN7B, LIPC, LLGL1, LMAN1L, LMCD1, LMNB1, LMO7, LNPEP, LPCAT2, LPIN3, LPL, LPP, LRCH1, LRCH3, LRCH4, LRP10, LRP3, LRRC1, LRRC14, LRRC27, LRRC3, LRRC36, LRRC3B, LRRC4, LRRC41, LRRC42, LRRC45, LRRC46, LRRC61, LRRC8A, LRRC8C, LRRC8D, LRRC8E, LRRFIP1, LRSAM1, LSM14A, LSP1, LTB4R2, LTBP3, LTBR, LUZP2, LUZP4, LXN, LY96, LYAR, LYN, LYPLA2, MACROD1, MAD2L1BP, MADCAM1, MADD, MAL, MAMDC2, MAMDC4, MAMLD1, MAN2A1, MAN2A2, MANBAL, MANEAL, MANF, MAOA, MAP1LC3A, MAP2, MAP2K6, MAP2K7, MAP3K12, MAP3K13, MAP3K3, MAP3K7CL, MAP4K1, MAPK13, MAPK14, MAPK1IP1L, MAPRE1, MAPRE2, MARS2, MARVELD1, MAT2A, MATN1, MATN2, MAVS, MAZ, MBD6, MBNL2, MC1R, MCF2L2, MCM10, MCM2, MCPH1, MDK, MED12, MED17, MED22, MED25, MED29, MEPCE, MET, METRN, METRNL, METTL1, METTL9, MFAP3, MFN2, MFSD1, MIB2, MICAL2, MICOS10, MICOS13, MID2, MIEF2, MIGA2, MINAR1, MINK1, MIOX, MIPOL1, MITF, MKRN3, MLEC, MLIP, MLLT10, MLST8, MLX, MLYCD, MMP11, MMP15, MMP2, MMP23B, MMP25, MMP9, MNAT1, MNMIP1, MOB3A, MOBP, MOCOS, MORN1, MOSMO, MOSPD3, MOV10, MOV10L1, MPDU1, MPG, MPI, MPPED1, MPST, MPV17L2, MR1, MRAP2, MRM3, MROH7, MRPL10, MRPL14, MRPL21, MRPL23, MRPL30, MRPL37, MRPL40, MRPL48, MRPL52, MRPL54, MRPL58, MRPS2, MRPS26, MRPS35, MRPS6, MRTFB, MSANTD3, MSH3, MSH6, MSL3, MSN, MSX1, MSX2, MT1A, MT1E, MT1F, MT1M, MTARC1, MTARC2, MTCL1, MTDH, MTF2, MTFP1, MTG1, MTM1, MTMR1, MTMR14, MTNR1B, MTR, MUS81, MUTYH, MVK, MX2, MYB, MYBL2, MYCBPAP, MYD88, MYG1, MYH7B, MYL5, MYL9, MYLIP, MYLK2, MYO15A, MYO6, MYOCD, MYOD1, MYT1, N4BP2L1, NAA38, NAALADL2, NAB2, NABP2, NAGS, NALF2, NASP, NAT14, NBL1, NBPF3, NBR1, NCAPD3, NCDN, NCMAP, NCOA1, NCR1, NCR3LG1, NDFIP1, NDOR1, NDUFA13, NDUFA3, NDUFAF3, NDUFAF5, NDUFB9, NDUFS3, NDUFS5, NDUFS8, NDUFV1, NECAB2, NECAB3, NECAP2, NECTIN3, NEFM, NEIL1, NELFB, NELFCD, NEU3, NEURL2, NFAT5, NFATC4, NFE2L1, NFKBIB, NFKBIZ, NFX1, NFYC, NGRN, NHERF4, NIF3L1, NIPAL3, NIT2, NKD1, NKD2, NKX2-3, NLK, NLRC5, NLRP2, NME4, NMRAL1, NMRK2, NMT1, NOC2L, NOL7, NOM1, NOP14, NOP16, NOP53, NOP56, NOSIP, NOX5, NOXO1, NPAS4, NPC2, NPR1, NPR2, NPTX2, NPY, NQO2, NR1D2, NR1H3, NR1I2, NR2E1, NR2F1, NRBP1, NRROS, NRTN, NSD1, NSG1, NSUN4, NSUN5, NT5C3B, NT5E, NT5M, NTAN1, NTMT1, NTNG1, NTRK1, NTRK2, NTSR1, NUB1, NUDT22, NUDT4, NUDT9, NUP188, NUP42, NUP50, NUP85, NXNL2, NXPE3, NXPH3, NYX, OAF, OAS3, ODF1, OGDH, OGG1, OGT, OLIG2, OPA1, OPN4, OPRD1, OPTN, ORAI2, ORMDL1, OSBPL6, OSBPL9, OSCAR, OSGIN1, OSTC, OSTF1, OTOG, OTUD3, OTULIN, OTX1, OVCA2, OVOL1, OXSR1, P2RX2, P2RX4, P2RX6, P2RY11, P2RY2, P3H1, P3H3, PAAF1, PABIR1, PABPN1, PAF1, PAGR1, PALM2AKAP2, PAN3, PANX1, PAPLN, PAPPA, PAPSS2, PAQR4, PAQR8, PARD6B, PARM1, PASK, PAX9, PCBP2, PCCA, PCDH17, PCDHA1, PCDHA10, PCDHA11, PCDHA12, PCDHA13, PCDHA2, PCDHA3, PCDHA4, PCDHA5, PCDHA6, PCDHA7, PCDHA8, PCDHA9, PCDHAC1, PCDHAC2, PCF11, PCGF5, PCMT1, PCMTD2, PCNA, PCNX1, PCSK2, PCSK5, PCSK7, PCSK9, PDAP1, PDCL3, PDE1B, PDE3A, PDE7B, PDGFRL, PDK3, PDPK1, PDSS1, PDXK, PDZD2, PDZD7, PELI2, PELI3, PELO, PER3, PEX26, PGAM2, PGBDF, PGGHG, PGLS, PGM2, PGM3, PGM5, PGS1, PHACTR2, PHACTR4, PHAX, PHEX, PHF14, PHF7, PHGDH, PHKB, PHKG2, PHLDB2, PHOX2A, PHPT1, PI16, PIAS1, PICK1, PIGG, PIGL, PIGQ, PILRB, PIM3, PIMREG, PIN1, PIWIL1, PIWIL4, PKIA, PKIG, PKNOX1, PKP4, PLAAT4, PLCD4, PLCG1, PLCL2, PLCXD2, PLEKHA1, PLEKHA8, PLEKHB2, PLEKHF1, PLEKHH1, PLEKHH2, PLEKHO2, PLOD3, PLP2, PLPP4, PLPP7, PLPPR2, PLXNA1, PLXNA3, PLXNB3, PMAIP1, PMEL, PML, PNMA2, PNMA3, PNN, PNPLA1, PNPO, POLE, POLK, POLR1G, POLR2C, POLR2L, POLR3D, POLR3K, POP7, PORCN, POU3F2, POU4F2, PPAN, PPARA, PPARD, PPARGC1B, PPEF1, PPFIA1, PPFIBP2, PPHLN1, PPIE, PPIH, PPIL3, PPM1L, PPM1M, PPP1R13L, PPP1R14C, PPP1R3F, PPP1R7, PPP2R3A, PPP2R3C, PPP2R5B, PPP2R5D, PPP4C, PPP4R4, PPP5C, PPP6R2, PPRC1, PRAP1, PRDM13, PRDX6, PRELID3A, PRELP, PRKAR2B, PRKCSH, PRMT2, PRMT2IP, PRMT6, PRMT7, PROCR, PROM2, PROX1, PRPF3, PRPF39, PRPF4, PRPSAP2, PRSS16, PRTN3, PRXL2B, PSD, PSD4, PSEN1, PSMA1, PSMA7, PSMB4, PSMC1, PSMC5, PSMD3, PSMD8, PSME2, PSME3, PSME3IP1, PSPH, PSTPIP1, PTCD1, PTCHD1, PTCRA, PTEN, PTGDR, PTGDS, PTGER2, PTGER4, PTGR2, PTGS1, PTMS, PTOV1, PTP4A3, PTPN12, PTPN13, PTPN23, PTPN6, PTPRE, PUS3, PUS7L, PXMP2, PXYLP1, QKI, QPCT, QPRT, QSOX1, QTRT1, R3HDML, RAB10, RAB11A, RAB1B, RAB21, RAB26, RAB32, RAB33A, RAB34, RAB36, RAB4A, RAB8A, RABEP1, RAC3, RAD51B, RAD54L, RAD9A, RAE1, RAF1, RALA, RALB, RALBP1, RALGPS1, RAMP3, RANBP1, RAP1GDS1, RAP2A, RAPGEF2, RAPGEF4, RASA2, RASD2, RASGRF2, RASGRP3, RASSF4, RASSF8, RAVER2, RBAK, RBBP8, RBFA, RBKS, RBM14, RBM15, RBM33, RBM38, RBM4, RBMS3, RBX1, RCAN3, RCC1, RCE1, RCN1, RDH10, REC8, RECQL, REM1, REPIN1, REPS2, RER1, REST, RETN, RETREG2, REXO4, RFLNA, RFNG, RGCC, RGP1, RGS11, RGS19, RGS2, RHBDD1, RHBDD3, RHBDL1, RHNO1, RHOD, RHOT2, RHPN1, RIF1, RIMS2, RIPK1, RMC1, RND2, RNF111, RNF113B, RNF125, RNF13, RNF14, RNF144A, RNF166, RNF182, RNF185, RNF26, RNF31, RNF32, RNF4, RNMT, RNPEPL1, ROBO2, ROM1, ROR1, RP1, RPAP2, RPE, RPH3A, RPL10A, RPL11, RPL18A, RPL23A, RPL28, RPL38, RPL7, RPL7A, RPL7L1, RPLP2, RPRD1B, RPS21, RPS5, RPS8, RPUSD1, RPUSD2, RRM1, RRM2, RRP1, RRP15, RRP1B, RRP36, RRP8, RSAD1, RSBN1L, RSF1, RSPRY1, RSRC1, RTF1, RTN3, RUNDC3A, RUNDC3B, RWDD2A, S100A1, S100A13, S100PBP, S1PR3, SACK1A, SACK1D, SAFB, SAMD8, SAP30L, SART1, SCCPDH, SCG5, SCIN, SCLY, SCN8A, SCNN1D, SCUBE3, SDCBP2, SDF2, SDF2L1, SECISBP2, SELENOH, SELENOI, SELENOV, SEMA4A, SEMA4G, SEMA6D, SENP2, SERINC2, SERINC4, SERPINA5, SERPINB8, SERPINF1, SERPINF2, SERPING1, SERPINH1, SERTAD4, SESN2, SEZ6L2, SF3B2, SFTPC, SFXN2, SFXN3, SGCE, SGPL1, SH2D4A, SH2D4B, SH3BGRL, SH3BGRL2, SH3BGRL3, SH3TC1, SHARPIN, SHE, SHISA4, SHLD2, SHROOM2, SIDT1, SIDT2, SIGLEC15, SINHCAF, SIRAL2, SIVA1, SKA2, SLC10A4, SLC11A1, SLC12A2, SLC14A2, SLC16A10, SLC16A2, SLC16A3, SLC17A6, SLC17A8, SLC18A2, SLC20A1, SLC22A12, SLC22A15, SLC22A3, SLC25A15, SLC25A18, SLC25A26, SLC25A27, SLC25A37, SLC25A4, SLC25A47, SLC26A1, SLC26A2, SLC27A2, SLC29A3, SLC29A4, SLC2A11, SLC2A4, SLC2A8, SLC30A7, SLC30A8, SLC31A1, SLC32A1, SLC33A2, SLC35A1, SLC35A3, SLC35A4, SLC35D3, SLC35F1, SLC35G2, SLC38A12, SLC38A3, SLC38A6, SLC39A12, SLC39A13, SLC39A5, SLC39A9, SLC3A1, SLC44A1, SLC49A4, SLC4A3, SLC52A2, SLC5A2, SLC5A3, SLC66A3, SLC6A1, SLC6A11, SLC6A17, SLC6A18, SLC6A5, SLC6A7, SLC6A8, SLC9A2, SLC9A5, SLC9D1, SLCO4A1, SLIT2, SMAD1, SMAD3, SMAD6, SMAP1, SMARCD1, SMC2, SMCR8, SMIM11, SMIM3, SMPDL3B, SMURF1, SMYD2, SNAP25, SNAP29, SNAPC2, SNCAIP, SNN, SNORC, SNRK, SNRNP25, SNRPD2, SNTB2, SNX1, SNX17, SNX22, SNX24, SNX33, SOCS1, SOCS2, SOD1, SOD3, SORD, SOX1, SOX2, SOX4, SP1, SPACA9, SPAG4, SPATA32, SPATA7, SPATS2L, SPDYA, SPHK1, SPHK2, SPIB, SPINT1, SPINT2, SPMIP8, SPRED1, SPRY1, SPSB4, SRGAP1, SRP14, SRP9, SRPK3, SRPRB, SRRM1, SRSF2, SRSF5, SRSF6, SRSF9, SSBP4, SSH3, SSR4, ST6GALNAC5, ST8SIA2, ST8SIA3, STAB1, STAB2, STAC, STEAP2, STIM1, STIP1, STK17A, STK31, STK35, STKLD1, STMN2, STOX1, STOX2, STRN4, STS, STX10, STX11, STX16, STX17, STXBP5, STXBP5L, SUFU, SUOX, SURF4, SUSD3, SUV39H2, SV2C, SYAP1, SYNDIG1, SYNE2, SYNGR1, SYNGR2, SYNGR3, SYNGR4, SYPL2, SYT12, SYT14, SYT9, TAB2, TAC1, TAC4, TAF11, TAF1D, TAF6, TAF6L, TAFA1, TAGLN, TAGLN3, TANK, TAOK2, TARBP2, TAS1R1, TATDN1, TATDN2, TAX1BP1, TBC1D12, TBC1D16, TBC1D25, TBCEL, TBPL1, TBR1, TBX21, TBX4, TBX6, TCEA2, TCEAL3, TCERG1, TCF7L1, TCHP, TEDC1, TEDC2, TEF, TEKT2, TENT4A, TENT5C, TERF2IP, TET1, TEX264, TFAP2A, TGFBI, TGIF2, THAP10, THAP3, THAP7, THBS1, THBS4, THEM6, THEMIS2, THOC7, THPO, THSD4, THUMPD3, TIGD3, TIGD5, TIMM22, TIMM50, TJAP1, TKTL1, TLCD4, TLE4, TLE6, TLK2, TLX3, TM6SF1, TMC1, TMC2, TMC6, TMC8, TMCO6, TMEM102, TMEM109, TMEM132A, TMEM147, TMEM165, TMEM171, TMEM187, TMEM190, TMEM200B, TMEM222, TMEM25, TMEM263, TMEM38A, TMEM38B, TMEM59L, TMEM61, TMEM63C, TMEM80, TMEM86A, TMEM87A, TMEM88, TMEM92, TMEM95, TMIE, TMOD2, TMPO, TMPRSS4, TNFAIP2, TNFAIP3, TNFAIP8, TNFRSF25, TNFRSF6B, TNFRSF8, TNFSF11, TNFSF13, TNFSF9, TNK1, TNNC1, TNNI3K, TNRC6C, TOE1, TOGARAM1, TOM1L1, TOM1L2, TOP1, TOP3A, TPBG, TPCN2, TPD52L2, TPGS1, TPH2, TPI1, TPM1, TPMT, TPSD1, TPSG1, TPX2, TRAF4, TRAF5, TRAPPC4, TRAPPC5, TRARG1, TREX1, TRIB2, TRIM28, TRIM34, TRIM35, TRIM44, TRIM50, TRIM56, TRIM6-TRIM34, TRIM67, TRIP10, TRIP13, TRMT1, TRMT5, TSEN15, TSHR, TSKU, TSPAN14, TSPAN16, TSPAN18, TSPAN31, TSPAN32, TSPAN7, TSPO, TSR1, TSSK3, TSSK4, TTC12, TTC13, TTC16, TTC7A, TTLL13, TTLL3, TTLL4, TTPAL, TUBA8, TUBB3, TUBGCP2, TUBGCP5, TULP2, TULP3, TUSC3, TUT1, TXNDC15, TXNIP, TXNRD1, TYMS, TYW2, UAP1, UAP1L1, UBA2, UBALD2, UBASH3B, UBE2I, UBE2L3, UBE4A, UBE4B, UBQLN4, UBR7, UCHL3, UGCG, UGGT1, ULBP1, ULBP2, UMPS, UNC5D, UNC79, UNC80, UPB1, UPK1A, UPP1, UQCRH, UQCRQ, URM1, USB1, USP10, USP13, USP20, USP37, USP5, USP8, UTP20, VAMP5, VANGL1, VAPA, VAPB, VASH1, VAX2, VCAN, VDAC3, VEGFA, VGLL2, VIL1, VILL, VIM, VIPR1, VPS16, VPS26B, VTN, VWC2, WARS1, WASF1, WDR19, WDR24, WDR37, WDR44, WDR7, WDR83, WDR83OS, WDTC1, WEE1, WFDC1, WFDC2, WLS, WNK4, WNT1, WNT10A, WNT6, WNT9B, WWP1, XAGE5, XG, XIAP, XKR8, XPO7, XRCC6, XRN2, YIF1B, YIPF2, YIPF6, YWHAB, YY2, ZAR1, ZBTB32, ZBTB34, ZBTB40, ZBTB43, ZBTB47, ZBTB48, ZBTB9, ZCCHC2, ZCWPW1, ZDHHC13, ZDHHC2, ZEB1, ZFP28, ZFP36, ZFP90, ZFP91, ZFX, ZFYVE21, ZFYVE27, ZGPAT, ZIC1, ZKSCAN1, ZKSCAN7, ZMAT2, ZMYM1, ZMYND11, ZNF133, ZNF138, ZNF141, ZNF157, ZNF181, ZNF185, ZNF205, ZNF207, ZNF217, ZNF223, ZNF236, ZNF263, ZNF273, ZNF317, ZNF326, ZNF382, ZNF440, ZNF446, ZNF483, ZNF486, ZNF490, ZNF511, ZNF527, ZNF532, ZNF548, ZNF555, ZNF575, ZNF576, ZNF592, ZNF593, ZNF619, ZNF646, ZNF655, ZNF668, ZNF700, ZNF701, ZNF703, ZNF707, ZNF71, ZNF76, ZNF8, ZNF804A, ZNF93, ZNHIT1, ZNHIT2, ZNRD2, ZNRF4, ZRSR2, ZSCAN1, ZSCAN20, ZSCAN21, ZSCAN22, ZSWIM1, ZZEF1
Column: 1471-2164-9-349-S2.xls-Supplementary_Table_1-Gene
Caption: Our hypothesis was that treatment with E**2**  Additional File 2List of gene promoters active in both control (E2-) and E2 treated (E2+) conditions. Column 1 shows the Gene symbol, column2 gives the genomic location of the promoter (hg18 build); columns 3 and 4 show the activity of the promoter (1 – active and 0 – inactive) in E2- and E2+ conditions  Click here for file

Genes (8): ACP4, KCNK3, PPFIA3, PPP2R2A, SHROOM3, SOX12, SPEG, ZNF85
Column: 1471-2164-9-349.nxml--Gene_Symbol
Caption: are those that are supported by multiple CAGE tags. However, only 14% of the 18,90**2**  Promoters validated by ChIP-PCR and the lines of evidence used to identify themACPTPPP2R2AZNF85APEG1KCNK3PPFIA3SHRMSOX12

Paper: PMC2527337
